Gene lists read by software from the paper's tables and supplementary files (Rummagene). Names were converted to human gene symbols, whatever the organism studied; row order is not kept.

Genes (49): TPT1, TUBB3, ATXN2, EIF4E, RPTOR, EIF3B, DDX6, HSPB1, PABPC4, DNAJA1, TUBA4A, EIF3A, MCM2, TCP1, CCT3, ATXN2L, HSPA8, HSPA9, RUVBL2, RUVBL1, CCT8, METAP1, POLR2B, CCT2, MSI1, EIF4A1, HSPA4, RHOA, CDK2, PABPC1, PCBP2, TUBB8, TUBA1C, EIF4G1, YARS1, EIF4G2, DDX3X, GFPT1, LSM14A, EIF4B, TUBA3C, EIF3G, EIF3I, EIF2A, TIA1, YWHAB, MCM7, HSPA1A, MCM4
Column: NIHMS2092640-supplement-2.xlsx-ST1C-Mammalian

Genes (702): STRN4, TP53, ADORA1, SRRM2, TELO2, SSR4, EIF3E, MRPS15, SNRPB, SMARCA5, WBP11, BCAS2, RARS1, GLMN, KARS1, UHRF1, COPS2, PCNA, WDR82, SRSF2, SEC23B, SEC61A1, HSPBP1, TRIP13, RPL22, RPRD1A, EMC6, GNB2, STX6, RPL13A, AIMP2, ARPC5, LAMTOR5, RANBP1, CCT6A, SUB1, LMNA, IPO7, EEF1A1, MCM6, GNAI2, MYCBP2, HAT1, RPL31, MCM3, CDC27, WDR48, SSRP1, SRP72, GATAD2A, RPS27, CNOT1, SRRT, NOB1, EIF2A, RPS8, USP5, SRP19, RFC2, EIF2B3, PSMD9, EIF5, NHP2, SUPT16H, MAT2A, SNRNP200, RPLP1, EIF3G, EIF3D, CCAR2, CARM1, TCP1, GOSR1, RPL9, BYSL, SCFD1, SF3B2, SSR2, CCT2, PFN1, ACTN4, TUBB3, HSP90AB1, DDOST, CCT8, PSMC2, ACTR2, RPL14, PSMD12, RBM39, RPL36AL, SSR3, RPS15A, IARS1, EMC3, MEAK7, RPS5, HDAC1, DERL2, LARP4, RPS4X, MTOR, CAP1, SF3B3, CCT3, EPRS1, SEC16A, RPL23, PAAF1, EIF3B, HNRNPM, RPS28, RIOK1, RPL8, PPP2R1A, RPS11, PRPF8, SPTBN2, RPL12, EIF1, SF1, RPS29, ZW10, SART3, ATP6V0A2, PELO, RPLP2, PSMD1, TRIM25, CDC5L, GSPT1, ANAPC7, DDX19A, SMARCC2, MTA2, ARPC3, UBXN2A, CHMP5, RBM42, PDCD10, FIP1L1, TUBB2A, LSM3, USP14, EIF4E, PRPF3, HSPA4, RPL6, LMNB1, LAMTOR3, PPME1, SURF4, SF3A3, EIF2S1, CDH2, LIG1, EIF3J, RPL21, YARS1, SMARCC1, EIF3H, COPS6, ATP6V1C1, SMARCD2, EEF1D, RPS3, RPL10A, HSPA1L, PRPF6, PFDN6, U2AF1, TUBB, ATP6V1D, DDX46, STX5, STRN, ARPC1A, HDAC2, PSMB3, TUBB4A, PFDN5, IDE, DYNC1H1, NUP50, TP53BP1, GMPS, ATP6V1B2, POLR1D, SEC23A, ELOB, MACROH2A1, RPS17, HRH1, ARID1A, EXOSC2, GNG5, PAFAH1B1, CAND1, BET1L, ATP6AP2, ATP6V1H, PSMB1, ETF1, VARS1, ORC5, PSMC1, POLR2E, RPA1, CUL2, RPL13, RPRD1B, GNG4, RPS12, RFC4, RAN, EXOSC10, EXOSC7, RPL35A, SNRPD1, PA2G4, GNB1, PFDN4, BET1, RPS2, LTV1, IPO8, GNAI1, CDC37, RPL18, ACTB, DDB1, PSMA6, RPL18A, RBBP4, RPS3A, PAF1, STUB1, CIAO2B, FANCI, PYM1, CSTF2, RPLP0, BTF3, PSMD10, SF3B4, MAD2L1, EIF3A, VPS4A, SNRNP70, UBAP2L, POLR2B, LSM2, RPL36, RPS20, IPO4, NUP62, GPS1, CPSF4, EIF2S2, PSMD13, ZNF207, RPS25, RFC5, GOLGB1, POLR1A, RAD23B, RPS10, RPS19, CBX3, PSMA2, SUN1, USP39, CCDC12, UPF3B, EMD, RPS9, PSMD2, DDX39B, EIF2B4, RPL4, TPM3, HMGB1, CAPZA1, CUL3, DDX42, UBA1, ALYREF, PSMB2, RPL27A, SKIC8, EXOSC3, DNMT1, EIF4A1, PHF6, MLEC, UBAC2, ZWILCH, ASH2L, DYNLL1, MCM4, EXOSC1, RPS21, DERL1, EIF4A3, CCT7, MSH2, CTNNA1, LSM4, EXOSC8, EMC2, NCBP1, ATP6V1F, QARS1, PSMA1, CHMP1A, ABCE1, XPO5, EIF3M, SAR1A, MARS1, DIS3, RPL35, SF3B6, PLRG1, VCL, DPY30, VPS51, MBD3, SRP54, CHMP4B, RANGAP1, EIF3I, KPNA2, MAGED1, POLR2C, ERCC2, PSMC4, XPO1, RPL37A, CCT4, NUP214, SNRPG, RPS27A, COPS7B, ATP6V1G1, SEC31A, TMEM258, FKBP1A, GNAS, RPL39, PSMD11, CNOT9, SNRPD3, EXOSC9, PIH1D1, PPP2R1B, RUVBL1, RPS6, CTNNB1, ELOC, ACTN1, MTA1, GNG12, STRN3, KPNB1, EIF1AX, FKBP4, SF3B1, UBL4A, RUVBL2, TCERG1, CUL4B, KIF2A, H2AC21, ACTG1, SNRPC, NACA, KCTD12, UPF1, ATP6V0A1, SEC62, PAFAH1B3, SRRM1, OSTC, FAU, EEF1G, CFL1, DDX20, EIF6, CPSF3, HSP90AA1, SNRNP40, PHF5A, DEK, RPL19, RPL38, CHMP6, PSMA4, UBQLN1, RPL7A, MCM7, SNRPD2, H2AX, SEC61G, RPL30, COPS3, PSMA5, RFC1, PSMA7, ATP6AP1, EIF2B5, CSTF3, DCTN4, H3C12, PSMB4, EFTUD2, RPN2, RPA3, UBQLN2, RPS10-NUDT3, RBX1, SRP14, CD2AP, ADRM1, USP7, H4C6, EIF4G1, HEATR1, INTS3, PSMB5, BAG6, ACTR3, VCP, MMGT1, EEF1E1, KIF5B, NGLY1, PPP2CA, MDC1, SNRPF, DYNC1I2, CCT6B, TNPO3, EIF3K, RPL7, RPN1, RPL5, RAP1B, PLS3, STT3A, SF3A1, DPF2, SRP68, PNO1, PSMA3, RPL27, RNPS1, FAF2, XAB2, VPS28, EMC7, ATP6V0D2, SYMPK, THOC3, GINS4, MYH14, RFC3, COPS5, SEC22B, POLD3, GEMIN2, TUBA1B, MAVS, DDX6, RPP38, ATP6V1E1, DHX15, RBBP7, RPAP3, ANXA2, RPL26, CLNS1A, PRPF4, UCHL5, LARS1, EXOSC4, CHMP2A, RPL28, AIP, FEN1, PSMC3, CUL1, UCHL3, PSMD4, CDC23, RPS15, PSMD3, RPS24, EEF2, GOSR2, RPL23A, POLR1C, H2AC20, RRAGB, KIF11, RSL1D1, PFDN1, SNRPA, GNAQ, ATP6V1A, BANF1, UBXN4, FUS, HBS1L, DCTN2, POLR1G, PLAA, NSDHL, VBP1, VMA21, EIF3C, BCCIP, DYNC1LI1, GNAI3, PSMD8, RPS14, HTATSF1, GNG7, PSMD6, ATP6V1E2, RPL24, KLC1, SF3A2, TSR1, EIF3F, NUP133, SNRPE, HSPA5, POLD1, PDCD6IP, PSME4, RPL32, LAMTOR2, SLX9, SEC24C, VTA1, EEF1B2, STT3B, EIF5A, ACIN1, CSTF2T, ARPC4, NUP188, ACTA1, RPL29, SSR1, PSMD7, PSMC6, NUP205, CDK2, POLR2H, GNB4, RPL11, RPP30, PSMB6, CD2BP2, POLE3, EIF3L, STX7, ATP6V0C, PSMB7, MAPRE1, H2BC21, SRPRB, EMC4, STX12, RPS26, PTGES3, MSH6, PABPC1, STIP1, TLN1, CHD3, STX18, SNU13, CIAO1, RPL37, EIF4G2, PRPF19, NUP107, AAR2, RPSA, RPL34, COPS8, SNRPB2, MCM2, EMC1, HLTF, JUP, TUBB2B, AHNAK, KPNA1, RPL15, DCTN1, RPS16, POLR3A, SMU1, OTUB1, LRRC47, SMARCE1, ECPAS, HSPA8, CFL2, RRAGC, SRP9, CHD4, MTREX, NASP, PRMT5, HGS, RPL17, SNAP29, PSME1, DARS1, SEC13, RPS18, MAGT1, TPM1, EMC8, RCC1, EIF5B, HNRNPK, RPL3, SEC61B, EMC10, HUWE1, WDR77, RPL10, GCN1, TSSC4, EXOSC6, RPS23, XPOT, DIMT1, POP1, CAPZB, ACTR1A, SRSF1, SNW1, FKBP3, NACA2, LAMTOR1, PAFAH1B2, ATP6V0D1, PCBP1, MCM5, H2AZ2, PFDN2, HYOU1, U2AF2, EIF2S3, BUB3, RACK1, PSMD14, NUP93, PSMC5, SERBP1, LAMTOR4, ACTL6A, DYNC1LI2, FLNA, GTF2F1, MAT2B, SMN1, SMARCA4, RBM25, AHSA1, SF3B5, DAD1, AIMP1, SKP1, UCHL1, RPS7, TNPO1, LSM5, MMS19, HSPA1B, GATAD2B, DKC1, GNG10, PPP1CA, RBM8A, SRSF3, CCT5, USO1, RPS13, CKAP5, SLMAP, SNRPA1, COPS4, GSPT2, RBBP5
Column: NIHMS2092640-supplement-8.xlsx-ST7B-protein_name

Paper: PMC12341040
